Gene lists read by software from the paper's tables and supplementary files (Rummagene). Names were converted to human gene symbols, whatever the organism studied; row order is not kept.

Genes (6): DSPP GAPDH MMP13 MSX2 RUNX2 SP7
Column: fbioe-08-595096.nxml--Target_cDNA
Caption: method (Livak and Schmittgen, 2001). The primer sequences for analyzed genes are listed in **Table 1**  Oligonucleotide primer sequencesGAPDHDLX-5SP7COL-2COL-10MMP13DSPPALPRUNX2MSX2

Paper: PMC7838611
